Gene lists read by software from the paper's tables and supplementary files (Rummagene). Names were converted to human gene symbols, whatever the organism studied; row order is not kept.

Genes (10): NBN, BRCA2, MSH2, MUTYH, ATM, MSH6, CHEK2, MLH1, PALB2, BRCA1
Column: NIHMS2085376-supplement-Supplementary_Tables.xlsx-Supp_Table_2-Supplementary_Table_2_-_Variant_counts_per_gene_for_all_variants_unique_pLOF_variants_and_total_pLOF_variants; NIHMS2085376-supplement-Supplementary_Tables.xlsx-Supp_Table_5-Supplementary_Table_5_-_Results_for_the_primary_analysis_of_aggressive_versus_non-aggressive_PrCa_classification; NIHMS2085376-supplement-Supplementary_Tables.xlsx-Supp_Table_6-Supplementary_Table_6_-_Results_for_the_secondary_analyses_of_individual_clinical_phenotypes_linked_to_PrCa_aggressiveness; NIHMS2085376-supplement-Supplementary_Tables.xlsx-Supp_Table_7-Supplementary_Table_7_-_Vital_status_of_PrCa_patients_in_the_pooled_analysis_by_mutation_status_in_individual_genes

Paper: PMC12124132
